Gene lists read by software from the paper's tables and supplementary files (Rummagene). Names were converted to human gene symbols, whatever the organism studied; row order is not kept.

Genes (8): ACKR2 ARHGEF15 C2 DIO3 GPANK1 HMX1 MAB21L3 SEMA4D
Column: 41598_2022_8200_MOESM5_ESM.xlsx-Sheet1-Unnamed_8
Caption: prediction of six prophage regions in each strain (but seven for strain A9) (Table **S1**)  Supplementary Table S1

Paper: PMC8913728
